Paper: PMC13746537
Gene lists read by software from the paper's tables and supplementary files (Rummagene). Names were converted to human gene symbols, whatever the organism studied; row order is not kept.

Column: v1.xml-Table_2-Unnamed_0
Genes (7): HMGCR GAPDH SCD FASN HMGCS1 SREBF2 SREBF1
